Paper: PMC4348325
Source: Rummagene, which extracts columns of genes from supplementary tables. Genes are given as human symbols even where the study used another organism, and not in the table's order.

Column: v1.xml-Table-Section_of_Genome_Report
Genes (23): ABCA4, ARSL, BTD, CFTR, CLRN1, CNGA3, CUBN, CYP1B1, DUOX2, ERCC5, KCNQ1, LHX4, MMACHC, MPO, NAGA, NLRP7, PFKM, PYGL, RAB27A, SP110, SPATA7, SPG7, WFS1
